Paper: PMC4274761
Gene lists read by software from the paper's tables and supplementary files (Rummagene). Names were converted to human gene symbols, whatever the organism studied; row order is not kept.

Column: 13073_2014_111_MOESM2_ESM.xlsx-Additional_File_2-Unnamed_4
Genes (1968): AANAT AATF ABCA2 ABCC6 ABCD1 ABCD4 ABHD15 ABHD16A ABHD16B ABHD17A ABT1 ABTB2 ACAA1 ACAD10 ACAP3 ACER3 ACLY ACOT8 ACOX3 ACSL4 ACSL5 ACTA2 ACTB ACTG1 ACTL10 ACTR1A ACTR3 ACVR1B ACVRL1 ADAM8 ADAP1 ADCK2 ADCK5 ADCY3 ADCY7 ADGB ADGRE1 ADGRG3 ADM ADM2 ADO ADORA2A ADPRS ADRM1 AFG2B AFMID AGFG1 AGPAT2 AGPAT3 AGTRAP AHSA1 AIFM2 AIG1 AIM2 AIRE AK4 AKAP13 AKAP19 AKIRIN2 AKT1S1 ALAS1 ALDH16A1 ALDOA ALG13 ALKBH5 ALKBH7 ALOX5 ALOX5AP ALPK1 ALPL ALX3 AMPD3 ANAPC11 ANAPC7 ANKRD22 ANKRD55 ANKS1A ANOS1 ANTKMT ANXA11 ANXA2R ANXA3 ANXA4 ANXA5 AP1M1 AP2A1 AP2B1 AP3B2 AP5B1 AP5Z1 APBA3 APBB2 APEX2 APH1A APMAP APOL1 APOL2 APOL6 AQP9 ARCN1 ARF1 ARF3 ARF5 ARF6 ARFRP1 ARHGAP1 ARHGAP22 ARHGAP27 ARHGAP30 ARHGAP39 ARHGAP45 ARHGEF10L ARHGEF11 ARHGEF12 ARHGEF19 ARID3A ARID5A ARL2BP ARL4A ARL8A ARLN ARMC5 ARMC8 ARMCX3 ARMH1 ARMH3 ARPC1A ARPC1B ARPC3 ARPC5 ARRB2 ARRDC1 ARSB ASB1 ASCL2 ASH2L ASIC3 ASPHD2 ASPSCR1 ATF3 ATF7 ATG3 ATG7 ATOX1 ATP11A ATP1A1 ATP2B4 ATP5F1B ATP5PD ATP6V0B ATP6V0C ATP6V0D1 ATP6V1C1 ATP6V1E1 ATP6V1G2 ATP6V1H ATP9A ATXN1 AUP1 AURKAIP1 AVEN B3GALT4 B3GALT6 B3GNT8 B4GALT5 B9D2 BACC1 BAG1 BAIAP2L1 BASP1 BATF BATF2 BATF3 BAZ1A BAZ2A BBS10 BCAP31 BCAS3 BCKDK BCL2A1 BCL3 BCL6 BCL7B BCL7C BCORL1 BEX1 BIK BLCAP BLOC1S4 BMX BOK BOP1 BORCS6 BORCS8 BPI BRAP BRI3 BRK1 BST2 BTBD19 BTBD2 BTG2 BTK BTN2A1 C11orf68 C11orf71 C16orf86 C16orf95 C17orf67 C19orf12 C19orf25 C19orf38 C1QA C1QB C1QC C1RL C1orf122 C1orf159 C2CD2L C2orf42 C3AR1 C3orf18 C3orf38 C8orf58 CA4 CACFD1 CACNA1A CACNA1E CACTIN CACYBP CALCOCO2 CALHM6 CALR CAMTA2 CANT1 CAP1 CAPG CAPN1 CAPN10 CAPN15 CAPN3 CAPNS1 CAPZB CARD14 CARD16 CARD6 CARD9 CARS1 CARS2 CASP14 CASP5 CASP7 CASS4 CAST CASZ1 CAT CBFA2T3 CBLN3 CBR1 CBX8 CCDC107 CCDC154 CCDC183 CCDC22 CCDC71L CCDC88B CCDC93 CCDC97 CCND3 CCNY CCR1 CCR3 CCRL2 CCT5 CD14 CD177 CD274 CD2BP2 CD300A CD300C CD300LF CD40 CD44 CD48 CD53 CD55 CD59 CD63 CD74 CD82 CDADC1 CDC25A CDC42BPG CDC42EP2 CDC42EP3 CDC42EP4 CDC73 CDIPT CDK2AP2 CDK5RAP2 CDKN1C CDPF1 CEACAM1 CEACAM21 CEACAM8 CEBPA CEBPB CEBPD CEBPE CEBPG CELF6 CENPO CFAP45 CFL1 CGAS CHCHD7 CHFR CHIC2 CHIT1 CHLSN CHMP1A CHMP2A CHMP4B CHMP6 CHORDC1 CHST2 CHSY1 CHTF8 CHTOP CIAO2B CIAO3 CIB3 CIITA CIMAP1B CINP CISD3 CISH CITED2 CKAP4 CLASP1 CLASRP CLEC16A CLEC5A CLIC1 CLIC4 CLK2 CLK3 CLN3 CLP1 CLPP CLTA CLU CMTR1 CNDP2 CNGB1 CNIH4 CNN2 CNOT3 CNTNAP3 COASY COG7 COL11A2 COL23A1 COLGALT1 COMMD5 COPA COPB2 COPG1 COPS5 COPS7A COPS7B COQ8B COQ9 COTL1 COX5B COX6B1 CPLANE2 CPNE5 CPT2 CPTP CR1 CR2 CRACDL CREBZF CRELD1 CRELD2 CROCC CRTC1 CRYBG2 CSF2RB CSF3R CSK CSNK1G2 CSRNP1 CSTB CSTF2T CTBP1 CTBS CTDNEP1 CTDP1 CTNNA1 CTNNB1 CTSA CTSB CTSD CTSG CTSH CTSL CTSZ CTU1 CTU2 CUEDC2 CUX1 CXCL16 CYB561A3 CYB561D1 CYB5R3 CYBA CYBB CYBC1 CYC1 CYSTM1 CYTH4 DACH1 DALRD3 DAPP1 DAZAP1 DBNDD1 DBNDD2 DBNL DBP DCTN1 DCTN2 DDX23 DDX31 DEAF1 DEDD DEFA4 DENND1A DENND4B DERL1 DEXI DHCR24 DHCR7 DHRS1 DHRS13 DHRS9 DHX8 DLGAP4 DMWD DNAAF2 DNAH17 DNAJA1 DNAJB1 DNAJB5 DNAJC13 DNAJC30 DNAJC4 DNAJC5 DNAL4 DNASE1 DNASE1L1 DNM2 DOCK2 DOK7 DPAGT1 DPP3 DPYD DR1 DRAM1 DRC4 DRC7 DRC8 DTNBP1 DUSP16 DUSP22 DUSP3 DVL1 DVL3 DYNLRB1 DYNLT1 DYRK1B DYSF EBLN2 ECE1 ECPAS EDC3 EDEM2 EFHD2 EGLN1 EGR1 EHBP1L1 EHD1 EIF4A2 EIF4E2 EIF4E3 EIF4G3 EIF6 ELF4 ELK1 ELMO2 ELMO3 ELMOD3 ELOF1 ELOVL1 EMC10 EMC6 EMC8 EMC9 EME2 EMILIN2 EML2 ENDOG ENDOU ENGASE ENO1 ENTPD2 ENTPD7 ENTR1 EPG5 EPN1 EPS8L1 ERI1 ERLIN1 ESRRA ETS2 ETV6 ETV7 EVI5L EWSR1 EXOC3L1 EXOC7 EXOSC3 EXOSC4 EXT1 F5 FAAP100 FADD FAF1 FAM110A FAM120B FAM131A FAM174C FAM193B FAM20A FAM20C FAM222B FAM229A FAM241A FAM43A FAM50B FARP1 FASTK FBH1 FBRSL1 FBXL12 FBXL14 FBXL15 FBXL16 FBXL6 FBXO42 FBXO6 FCER1G FCER2 FCGR1A FCGR2C FCSK FDFT1 FDX2 FEM1A FERMT3 FES FFAR2 FFAR3 FGD2 FGD3 FGF11 FGF13 FGGY FGR FHIP1B FIG4 FIZ1 FKBP15 FKBP1A FKBP4 FLII FLOT1 FLT4 FLVCR2 FNDC10 FNDC3B FNDC9 FOLR2 FOSL2 FOXO3 FPR1 FPR2 FRAT1 FRAT2 FRMD8 FRS3 FTSJ1 FTSJ3 FUT7 FYB1 G0S2 GAB2 GABBR1 GADD45A GADD45B GALNS GALNT14 GALNT2 GAPDH GAS6 GAS7 GATA1 GATA2 GATAD2A GBA1 GBGT1 GBP1 GBP2 GBP3 GBP4 GBP5 GCA GCC1 GCH1 GDI1 GEMIN7 GFOD2 GFRA1 GHITM GIMAP4 GIMAP6 GIMAP8 GIPC1 GK GLA GLIPR2 GLT1D1 GM2A GMEB2 GMFG GMIP GNA11 GNA12 GNAS GNB1 GNB2 GNG10 GNG7 GNPTG GNS GOLPH3 GPAA1 GPAT4 GPBAR1 GPBP1L1 GPKOW GPN3 GPR107 GPR132 GPR137 GPR162 GPR25 GPR27 GPR68 GPR84 GPSM1 GRAMD1A GRAMD1B GRAMD1C GRB2 GRIN3B GRINA GRIPAP1 GRK5 GRK6 GRN GRPEL1 GRWD1 GSDMD GSK3A GSN GSTO1 GTF2B GTF3C6 GTPBP1 GTPBP2 GUCD1 GYG1 GYPA H2AC20 H2AC7 H2AZ2 H2BC12 H2BC18 H2BC21 H2BC5 H3-3B H3C10 H4C3 H4C8 H6PD HAAO HADHB HAGHL HAPLN3 HAPSTR1 HAUS7 HCAR3 HCK HDAC4 HDAC7 HDHD5 HEBP2 HELZ2 HEMK1 HERC4 HEXD HGF HGS HHEX HIC1 HIC2 HIF1A HIF1AN HIP1 HIPK2 HK1 HK3 HLA-B HLA-C HLA-DMB HLA-DPA1 HLA-E HLX HM13 HMG20B HMGCL HMOX1 HNF1A HNRNPA0 HNRNPM HOOK2 HPCAL4 HPN HPR HPS6 HS1BP3 HS2ST1 HSD17B1 HSD3B7 HSPA1A HSPA1B HSPA6 HSPB1 HTATIP2 HTRA2 ICAM1 ICAM5 ID3 IDH1 IDH3A IDUA IER3 IER5 IFI30 IFI35 IFIT1B IFIT5 IFITM1 IFNAR1 IFNGR2 IGHMBP2 IGSF6 IKZF2 IL10RB IL12RB1 IL15RA IL17RA IL17RC IL18R1 IL18RAP IL1B IL1R2 IL1RN IL24 IL27 IL2RG IL4R ILK IMPDH1 INAFM1 INHBA INPP5E INSYN2B INTS1 INTS3 IQCE IRAG1 IRAK2 IRAK3 IRAK4 IRF2 IRF2BP1 IRF5 IRF7 IRF8 IRF9 ISCA2 ISOC2 ISY1-RAB43 ITGA10 ITGA7 ITGAM ITGB2 ITPKC ITPRIP JAGN1 JAK2 JAK3 JAML JMJD6 JPT1 JTB JUNB JUND KARS1 KBTBD4 KCNAB3 KCNC3 KCNC4 KCND1 KCNE1 KCNG1 KCNG2 KCNK7 KCTD11 KCTD13 KCTD15 KCTD17 KCTD18 KCTD21 KCTD5 KDM1B KIAA0930 KIF1B KIF1C KIF2C KIF3C KIFC2 KIFC3 KIRREL3 KLC1 KLC3 KLF14 KLF16 KLF2 KLF4 KLHDC8A KLHL17 KLHL24 KLHL26 KLHL6 KMT5A KPNA1 KPTN KREMEN1 KRT10 KSR1 KY LACTB LAGE3 LAIR1 LAMP1 LAMTOR2 LAMTOR5 LAP3 LAPTM4A LASP1 LAT2 LCMT2 LCN10 LCN2 LCP1 LCP2 LDHA LEMD2 LENG1 LENG9 LGALS8 LGALS9 LILRA5 LILRB2 LIMK1 LIMK2 LIN37 LIPC LIPT2 LITAF LKAAEAR1 LMAN2 LMAN2L LMF2 LMNB1 LMNTD2 LMO2 LMO4 LMTK2 LNPEP LONRF1 LONRF3 LOXL1 LPAR5 LPCAT2 LPCAT3 LRCH3 LRCH4 LRFN4 LRG1 LRPAP1 LRRC41 LRRC47 LRRC61 LRRC75A LRRC8C LRRFIP2 LSP1 LTA4H LTB LTB4R LTBR LTC4S LY96 LYL1 LYN LYNX1 LYPLA2 LYRM1 LYSMD2 MAD2L2 MAEA MAFB MAFF MAFG MAGIX MAMDC4 MAN2B2 MANBAL MAP2K2 MAP2K6 MAP3K11 MAP3K20 MAP4K4 MAPK13 MAPK14 MAPK8IP2 MAPRE1 MARCHF3 MARCHF4 MARCHF5 MARCKS MARCO MAST2 MAT2B MATCAP1 MBD1 MBD2 MBOAT7 MCMBP MCRIP1 MCRIP2 MCTP1 MCTP2 MDK ME2 MED12 MED15 MED16 MED17 MED8 METRN METTL13 METTL22 METTL25B METTL27 METTL9 MEX3D MFF MFSD12 MGAT1 MGAT2 MIA3 MIB2 MICA MICAL1 MICB MICU1 MID1IP1 MIEN1 MIER2 MIIP MILR1 MKNK1 MKNK2 MLKL MLLT1 MLLT6 MLXIP MMADHC MMP17 MMP25 MMP8 MMP9 MOB3C MOBP MOV10 MPC1 MPLKIP MPP1 MPST MPV17L2 MPZ MR1 MRPL12 MRPL34 MRPL43 MRPL44 MRS2 MRTFA MS4A4A MSL3 MSMP MSRA MSRB1 MSRB2 MTCH1 MTF1 MTMR11 MTMR3 MUC1 MUL1 MVB12A MVP MXD3 MXD4 MYBPC3 MYCL MYD88 MYL12B MYOF MYOM1 MZF1 N4BP1 NAA60 NACC1 NACC2 NADK NADSYN1 NAGS NAIF1 NAIP NANS NAPA NAPRT NARF NATD1 NBAS NBEAL2 NCAPH2 NCF1 NCF4 NCK2 NCKAP5L NCOA5 NCR1 NCSTN NDOR1 NDRG1 NDUFA11 NDUFAF1 NDUFC2 NDUFS2 NECAB1 NECAP2 NEFL NEK9 NEU1 NEURL1 NFE2 NFE2L1 NFKB1 NFKBIA NFKBIB NFKBIL1 NFYC NGFR NHERF2 NHERF4 NHLH1 NIBAN1 NINJ2 NIT1 NKAP NKIRAS2 NKX3-1 NLE1 NLRC4 NLRC5 NLRP12 NLRP7 NMI NMT1 NNAT NOA1 NOD1 NOD2 NOL3 NOL7 NOS1AP NOSIP NOTCH1 NPLOC4 NPW NQO2 NR1H2 NR2F6 NR4A1 NRBP1 NRN1L NSUN5 NT5E NTSR1 NUB1 NUBP2 NUCB1 NUDT16L1 NUPR1 OAF OAT OCEL1 OGFR OGG1 OLIG1 OPLAH OPN3 OPRL1 ORAI3 ORC1 ORMDL2 OS9 OSCAR OSGIN1 OSM OSTF1 OTUB1 OTUD1 OTULINL OVCA2 OXER1 P2RY14 P2RY2 P2RY6 PABIR1 PADI2 PADI4 PAF1 PAK4 PAM PANK2 PAPSS1 PARP10 PARP12 PARP3 PARP4 PARP9 PATZ1 PAXX PCMT1 PCNX1 PCOLCE2 PCSK9 PCYT1A PDCD2L PDCL3 PDE1B PDE6D PDIA3 PDLIM2 PDXK PEAK3 PECR PEF1 PEMT PEX10 PEX6 PFKFB3 PFKFB4 PFN1 PGAP6 PGD PGK1 PGLS PGLYRP2 PGM2 PGP PGRMC1 PGS1 PHETA1 PHF2 PHF21A PHF23 PHF8 PHKA2 PHLDA2 PHOSPHO1 PHYKPL PIEZO1 PIGQ PIK3AP1 PIK3R2 PIM3 PITPNA PITPNM1 PITRM1 PKD1 PKM PKN1 PLA2G15 PLAAT4 PLAC8 PLB1 PLBD1 PLEC PLEK PLEKHO2 PLGRKT PLIN2 PLIN3 PLOD1 PLP2 PLSCR1 PML PNMA1 PNPLA1 PNPLA6 PNRC1 POFUT4 POLB POLD4 POLDIP3 POLR2J POLRMT POMP POP7 POR PPCS PPDPF PPM1M PPM1N PPP1CA PPP1R10 PPP1R11 PPP1R12C PPP1R16A PPP1R18 PPP1R2 PPP1R35 PPP1R3D PPP1R3F PPP2CB PPP4C PPP6R2 PRCC PRDM11 PRDM8 PREB PRELID1 PRICKLE3 PRKAB1 PRKACA PRKAR1A PRKAR1B PRKAR2A PRKCD PRKRA PRMT2IP PROC PROK2 PROSER1 PRR14 PRR5L PRR7 PRRC2A PRRG2 PRSS27 PRSS36 PRTN3 PSENEN PSKH1 PSMA5 PSMB10 PSMB3 PSMB4 PSMB6 PSMB9 PSMC3 PSMD1 PSMD3 PSMD4 PSMD6 PSMD9 PSME1 PSME2 PSTPIP2 PTGES3 PTGR1 PTGR3 PTK2B PTPN1 PTPN6 PTPRJ PTPRU PUS3 PUSL1 PVRIG PWWP2B PXK PXN PYCARD PYCR1 PYGL QDPR QPCT QRICH2 R3HDM4 RAB10 RAB11B RAB11FIP3 RAB13 RAB19 RAB20 RAB27A RAB32 RAB35 RAB3A RAB3GAP1 RAB40B RAB5C RAB5IF RAB7A RABAC1 RABGEF1 RAC2 RAD23B RAI1 RALB RALGAPA2 RANGAP1 RAPGEF3 RARA RARG RASGRP4 RASSF5 RBCK1 RBM10 RBM12 RBM15B RBM4 RBM47 RBM7 RCE1 RCHY1 RDH5 RELL2 RELT REPIN1 RERE RETN RETSAT RFT1 RFX1 RGL4 RGP1 RGS14 RGS19 RGS3 RHBDD2 RHBDD3 RHBDF2 RHBDL1 RHOB RHOG RIGI RILP RILPL1 RIN1 RIN3 RINL RIOX1 RIOX2 RIPK2 RIPK3 RIPOR3 RIT1 RNASE1 RNF114 RNF149 RNF167 RNF213 RNF25 RNF31 RNF5 RNFT1 RNPEPL1 ROBO3 ROM1 RPGRIP1 RPN2 RPP25 RPP25L RPS6KA4 RPS6KA5 RPUSD1 RRAGA RRBP1 RSPH9 RSU1 RTL8A RTL8C RTN4 RUNX1 RXRA S100A12 S100A8 S100A9 S1PR1 SACK1A SAFB SAMD1 SAMD9L SAMSN1 SAP18 SAP30L SART1 SAYSD1 SBNO2 SCAMP2 SCAMP4 SCAND1 SCARF1 SCNM1 SCO1 SCPEP1 SCYL1 SDCBP SDF2 SDF2L1 SDF4 SDHAF3 SDHC SDHD SEC13 SEC16A SEC61A1 SECTM1 SEL1L3 SELENOW SELL SEMA4A SEMA4B SEMA6B SEMA7A SEPHS2 SERP1 SERPINA1 SERPINB1 SERPING1 SERTAD1 SERTAD3 SETDB1 SF3A2 SF3B2 SF3B4 SFT2D1 SFT2D3 SGF29 SGSM3 SGTA SGTB SH2B3 SH2D3C SH2D4A SH3BGRL SH3BP2 SH3BP5 SH3BP5L SH3GLB1 SH3GLB2 SH3PXD2A SH3TC1 SHARPIN SHFL SHISA4 SHISA5 SHKBP1 SHOC1 SIGLEC14 SIGLEC15 SIGLEC7 SIGLEC9 SIL1 SIPA1 SIPA1L2 SIRPA SIRT6 SIVA1 SIX5 SLAMF7 SLAMF8 SLC12A7 SLC15A3 SLC16A13 SLC16A3 SLC19A1 SLC1A3 SLC22A4 SLC25A11 SLC25A22 SLC25A28 SLC25A44 SLC26A1 SLC26A6 SLC26A8 SLC27A3 SLC2A3 SLC2A4RG SLC2A6 SLC35A4 SLC35B1 SLC35C1 SLC37A1 SLC37A3 SLC38A10 SLC39A1 SLC39A13 SLC3A2 SLC46A3 SLC49A3 SLC51A SLC66A3 SLC67A1 SLC68A1 SLC6A12 SLC71A1 SLC71A2 SLC75A1 SLC9A8 SLCO4A1 SLX4 SMAD7 SMG9 SMIM12 SMIM29 SMPD1 SMPD4 SNAPC2 SNAPC4 SNAPIN SNF8 SNN SNRNP35 SNTB1 SNX1 SNX12 SNX15 SNX19 SNX20 SNX3 SOCS1 SORT1 SOS2 SOWAHD SP100 SPATA2 SPATA2L SPC25 SPDYA SPHK2 SPI1 SPINT2 SPNS1 SPPL2A SPSB2 SPSB3 SPTLC1 SPTSSA SQOR SRC SRF SRI SRP54 SRPK1 SRSF4 SRXN1 SSBP4 SSH1 SSNA1 ST20-MTHFS ST3GAL2 ST3GAL4 ST6GALNAC4 ST7L STARD3NL STAT1 STAT2 STAT3 STAT5A STAT5B STIMATE-MUSTN1 STIP1 STK11IP STK16 STK25 STK3 STMN3 STN1 STOM STOML1 STPG3 STRADA STUB1 STX11 STX4 STX5 STXBP2 STYXL1 SUMF1 SUN2 SUOX SURF6 SUSD6 SYCE1L SYK SYN2 SYNE1 SYNGR2 SZRD1 TAC4 TADA2B TADA3 TAF10 TAF12 TAF1C TALDO1 TAOK2 TAP1 TAP2 TBC1D10A TBC1D10B TBC1D2 TBC1D20 TBC1D22A TBC1D2B TBC1D8 TBCB TBKBP1 TBP TCAF2 TCAP TCFL5 TCIRG1 TCL1A TCP1 TDRD7 TDRD9 TECPR1 TEKTIP1 TELO2 TEP1 TEPSIN TES TESK1 TEX101 TEX261 TFG TFIP11 TGFA TGFB1 TGFBR3L TGM1 TGOLN2 THAP4 THAP8 THOC5 TICAM1 TIFA TIGD3 TIGD5 TIMM29 TIMMDC1 TIMP2 TINF2 TIPE3 TIRAP TJAP1 TK1 TK2 TLN1 TLNRD1 TLR5 TM2D3 TM9SF1 TM9SF4 TMBIM6 TMCO4 TMCO6 TMED8 TMEM101 TMEM102 TMEM11 TMEM120A TMEM129 TMEM131 TMEM131L TMEM140 TMEM150A TMEM164 TMEM165 TMEM179B TMEM187 TMEM203 TMEM223 TMEM229B TMEM230 TMEM234 TMEM250 TMEM252 TMEM259 TMEM260 TMEM33 TMEM59 TMEM70 TMEM71 TMEM79 TMEM8B TMT1B TMUB1 TNFAIP2 TNFRSF10D TNFRSF14 TNFRSF1A TNFRSF4 TNFRSF6B TNFSF12-TNFSF13 TNFSF13B TNIP2 TNK2 TNPO3 TOM1 TOP3B TOR4A TOX4 TP53I11 TP53I13 TP53I3 TP53RK TPGS1 TPM3 TPM4 TPPP3 TPST2 TRAFD1 TRAPPC1 TRAPPC12 TRAPPC5 TRIM11 TRIM14 TRIM21 TRIM22 TRIM25 TRIM27 TRIM3 TRIO TRIP6 TRMT112 TRMT44 TRMT61A TRNAU1AP TRPM2 TRPV2 TSC22D4 TSEN34 TSHZ3 TSLIG3C TSPAN31 TSPAN5 TSPO TSPOAP1 TSR3 TSSC4 TTC22 TTC7B TTC9C TTI1 TTLL11 TTLL3 TTYH3 TUBA1A TUBA1C TUSC2 TXN U2AF1 U2AF1L4 UBA1 UBAP1 UBE2D1 UBE2D3 UBE2J1 UBE2J2 UBE2L3 UBE2L6 UBE2M UBE2R2 UBE2S UBE3B UBFD1 UBL5 UBP1 UBQLN2 UBR4 UBTD1 UCN UFD1 UFSP1 UGCG UGP2 UNC13D UNC45A UNC5A UNC93B1 UNKL UPP1 UQCRC1 UQCRFS1 USB1 USF1 USF2 USP10 USP21 USP35 VAPA VASN VASP VAT1 VAV1 VCP VEGFA VENTX VIM VMA12 VMA22 VNN1 VOPP1 VPS26C VPS35 VPS35L VPS37A VPS4A VPS72 VPS9D1 VRK3 VSIG10L VSIG4 VTI1A VWA5A VWCE WARS1 WAS WASHC2A WDFY1 WDFY3 WDFY4 WDR1 WDR13 WDR24 WDR37 WDR83OS WHR1 WRAP73 WSB1 WSB2 XKR8 XPO6 XRCC3 YDJC YIPF1 YIPF2 YIPF4 YJEFN3 YJU2 YKT6 YTHDF1 ZBP1 ZBTB22 ZBTB42 ZBTB47 ZBTB7B ZBTB9 ZC3H12A ZDHHC19 ZDHHC20 ZDHHC24 ZDHHC3 ZDHHC7 ZDHHC8 ZFAND3 ZFP36 ZFP36L1 ZFPL1 ZFPM1 ZFTRAF1 ZFYVE21 ZFYVE26 ZMAT5 ZNF143 ZNF200 ZNF207 ZNF213 ZNF276 ZNF282 ZNF296 ZNF319 ZNF341 ZNF407 ZNF408 ZNF438 ZNF467 ZNF469 ZNF496 ZNF503 ZNF513 ZNF524 ZNF576 ZNF579 ZNF608 ZNF618 ZNF646 ZNF672 ZNF703 ZNF706 ZNF710 ZNF740 ZNF747 ZNF771 ZNF775 ZNF787 ZNF804A ZNF862 ZNRF2 ZSCAN18 ZSWIM8 ZXDB ZYX
